Source: Rummagene, which extracts columns of genes from supplementary tables. Genes are given as human symbols even where the study used another organism, and not in the table's order.

Genes (26): MIF, CD70, PLAU, TNFSF14, EGF, CD40, FASLG, NPR2, FLT3, CRYGC, SPP1, VEGFA, IL2, LTA, BTLA, CSF3, GRN, TNFSF10, NAMPT, HGF, IGF1, IL16, IL4, IL1A, KIT, TNFSF13B
Column: KONI_A_2605741_SM6233.xlsx-Intermediate_Macrophages-Unnamed_0; KONI_A_2605741_SM6233.xlsx-Trm_Tem_Cytotoxic_T-Unnamed_0

Genes (28): TNFSF15, BTLA, SPP1, FLT3, IL6, TNFSF14, TNFSF10, HGF, NPR2, LTA, IL1A, IL4, CD40, PLAU, IL10, VEGFA, IGF1, CRYGC, MIF, GRN, TNFSF13B, KIT, CSF3, FASLG, EGF, LIFR, OSM, NAMPT
Column: KONI_A_2605741_SM6233.xlsx-TREM2_Macrophages-Unnamed_0

Genes (21): IL2, FLT3, CD40, IGF1, VEGFA, SPP1, FASLG, TNFSF13B, EGF, KIT, LTA, NPR2, CD70, IL4, IL16, IL1A, CSF3, GRN, CRYGC, TNFSF14, TNFSF10
Column: KONI_A_2605741_SM6233.xlsx-Temra_Tem_Cytotoxic_T-Unnamed_0

Paper: PMC12758321
